Paper: PMC11834074
Gene lists read by software from the paper's tables and supplementary files (Rummagene). Names were converted to human gene symbols, whatever the organism studied; row order is not kept.

Column: mmc1.pdf-5-Unnamed_0
Genes (11): HIF3A, IGFL4, PNMA8B, MYPOP, PGLYRP1, IGFL1, IGFL3, PPP5C, NANOS2, NOVA2, IGFL2

Column: mmc1.pdf-7-Unnamed_1
Genes (16): GAD1, GABRG2, GABRG1, GABRB3, SLC6A1, GABRA5, KCNJ6, GABRQ, HAP1, GAD2, CACNA1B, GABBR2, GNB3, SLC6A11, GABRA2, SLC32A1
